Paper: PMC10174261
Gene lists read by software from the paper's tables and supplementary files (Rummagene). Names were converted to human gene symbols, whatever the organism studied; row order is not kept.

Column: v1.xml-Table_1-GENE
Genes (5): MSMO1 HNF4A TIMELESS C6orf132 BCAM
